Source: Rummagene, which extracts columns of genes from supplementary tables. Genes are given as human symbols even where the study used another organism, and not in the table's order.

Genes (6): CHORDC1, HSP90AA1, HSPA1B, HSPH1, STIP1, TXNIP
Column: v1.xml-Table_2-GeneSymbol

Genes (7): ADAMTS1, HSPB8, MLH3, PCDH9, SNRPB, TXNL4A, ZNF532
Column: v1.xml-Table_3-GeneSymbol

Paper: PMC8005923
